Paper: PMC10153459 (part 2 of 3)
Gene lists read by software from the paper's tables and supplementary files (Rummagene). Names were converted to human gene symbols, whatever the organism studied; row order is not kept.

Column: supp_gad.350078.122_Supplemental_Tables.xlsx-Table_S5b_Chord_Diagram-Unnamed_3
Caption: Supplemental Material
Genes (2496): GPR3 MED30 RFC1 NCOA5 CDCA2 ZNF16 PBX1 USP39 TOMM34 OLFML3 NET1 OIP5 NPAT OIT3 PMS2 A1BG SLC25A15 ARID3A SS18 MASP1 IVNS1ABP CSNK1A1 FLVCR1 CCNB1IP1 MSH2 CENPT SLF2 MBNL2 EBI3 RHOF SRSF3 CRYZ XIAP TRIM36 INO80 KIF9 TUBB2B GOLGA2 PCM1 XRCC6 ARHGAP29 PSMG3 CDH24 RBM22 SLF1 NRP1 ATRX WDR26 TPT1 CNNM3 CERS6 CDK11A ASIP M1AP TMEM51 NUP155 TAF6 CDC25A LIG3 H2AC17 ACTR2 PLAAT1 PEX11B PPP2R5C CYBA RAB3GAP1 RRM1 MPHOSPH9 HAUS8 SULF2 H3C2 DLG1 RNF212B CTNNB1 SOX4 ADGRG6 RTKN2 ZNF532 BMI1 MAP2K5 SERTAD3 PPIG DCAF7 PSMD3 TLE4 RAD21 REEP3 MAK CCNH H3C13 TSC1 SV2B TENT4B NMB H4C9 NSD2 VCP FGF8 CENPO GRSF1 PCK2 PMF1 FAF1 NME1 HMGN2 PLCXD1 PEX13 PDXP ZMYM1 CKAP4 ANLN PSME2 SHTN1 DCLRE1B EIF2S1 RGS14 ARF3 RRAGD RFXAP NCAPH2 NUP50 MGAT2 NUP160 DYNC1LI2 CREBRF NAA50 EFHC2 TLK2 PSMC3IP TFAM RAB27A TAF1D CD28 SPO11 PRIM2 RBBP8 TMEM132A METTL4 CEP89 DST DCTN1 SSBP2 PPP1CA PSMC6 GINS3 SKA3 TRAIP CATSPERZ RAB1A LEMD2 RPS3 IRAG2 LRRC17 LRP5 TBCD CENPM IMPA2 CEMIP KLF5 CAPS ANK3 FMNL3 HSPA1L SYCE3 SHMT2 NUCKS1 H2AC25 POP7 CHAMP1 TNPO1 APC CDC45 CMTM3 KIF1C RIOK2 SHMT1 CLASP2 ERCC4 CTDP1 NHERF1 PHF12 LSM14A SPEF1 HSPB2 PITPNM1 ADAMTS1 PSAT1 TUBB8 H2BC13 E4F1 SKA2 VAT1L GORASP1 LIF AURKA TGIF1 SLC34A1 PSMD10 PSMB4 SLC25A24 LRWD1 CDK10 CA12 HMMR MYC CDCA8 FLNA WASF2 LIN54 EVI5 ANKRD18A EREG LUC7L3 PTBP3 UIMC1 COL3A1 CTNND1 RASSF10 CTDNEP1 TEX14 CDC42EP4 ANKRD28 SEPTIN6 KIFAP3 EGFR JAM2 CHMP1B DTYMK KMT2E CIAO2A INO80E POLQ PTPN21 GASK1B BRD4 KLC2 RCC2 UBR7 PHF2 CLASP1 DSCC1 RAD54B HSF1 CASP6 MND1 RHOA ANKRD31 KPNA3 ATP5F1D ALDH1L2 SOS1 PSME3 PURB TRIM69 AHI1 SMTN THRAP3 IPO7 AKT1 FAM161A PSMF1 KPNA2 TRMT2A BRCC3 FAP CTSV HAUS2 CABYR TOPAZ1 RASAL2 ITPR1 IGFBP3 USP13 UBA52 NUMA1 RBX1 SULF1 PRKAR2B CSPG4 NEIL2 KIF3A AKAP5 EPS8 ZC3HC1 ARFIP2 MSH5 MAEA REEP1 PSMD11 ROCK1 PSMD12 MELTF TEX19 TLK1 PSMB5 TAOK2 CHAC2 GPN3 PSMA1 FAM111A NDE1 CIT HAUS1 RARRES1 CEP78 ZNF165 ADCY6 MEIOC ARHGAP27 CSTF1 LAMB1 SMARCB1 AFP RGS7 PAFAH1B1 ANAPC11 STK17B CYP26B1 SMPD1 PHF6 SYCE1L TRIO ANKRA2 AXIN2 ASNS SUMO3 SPRY1 PAF1 DDX39A H2BC11 MCM4 ATR PKNOX1 RPTOR IFI16 HP1BP3 PDLIM3 ELK3 CAPZB SEPTIN12 CIAO2B KDM6A DNAJB4 BTBD3 SPA17 BOK KIF3B GRWD1 EPB41 NEDD1 PPP2R1A IL17RB E2F3 SSNA1 MYO9B STX1B CALM1 TMEM106C FAM110C UVRAG AGBL5 ACYP1 MTMR1 MECOM KAT8 CBX3 ADM5 NUP133 KIF11 PPP1R12B CSNK2A1 DMXL2 UBE2N RASSF2 PTTG1 GTSE1 NEK1 AKAP8L PCNT CDKN2AIP PSMB11 NIBAN1 KPNA1 CALD1 CDK5R1 ARHGAP8 MCM7 ZW10 YWHAB OSGIN2 CSNK1D LOC100533997 BCL3 DCAF1 THOP1 NAA60 CASP8AP2 STAT5B RDX PSMA7 ITGB3BP EME1 L3MBTL1 VPREB3 KANK2 CDKN2D ARHGAP11A TROAP BLM ZNHIT2 CAPN6 KAT2B MUC1 DDB1 HAUS7 EME2 SNRPB PSMD14 TUBA8 HNRNPU SAPCD2 CDC16 NUP42 PRKDC CSE1L PRPF19 NANOGP8 RAN CTTN PYM1 FBXL7 FANCI SYCP3 DCDC1 CNOT9 RMI2 EXO1 TIMELESS PDE9A TCEAL9 CCNA2 STMN3 CSTB TNFRSF21 MAPK14 HORMAD2 SUV39H1 GK FUNDC1 TLE3 TUBGCP4 MIS18BP1 BUB3 TUBA1A PRPF18 FIRRM GSDME KATNA1 USP10 UBXN2B OR2A4 RUVBL1 H3C7 CDC20 ENTPD5 RAE1 PDLIM5 NPM1 GOLGA8B NANOS2 TPGS2 ABL1 TUBB8B CCNT1 RAD9A ITSN1 CNTRL ZNF655 BNC2 S100P MZT2B USP9X KCNK2 PALLD E2F2 DMRT1 TERB2 MATN1 SMAD1 MUS81 SORL1 ANXA8L1 H2BC3 ZWINT MPG MEI4 SPDYA PURA IL1B UPF1 RB1 AKAP13 FBXO43 NDUFAF4 PML NUDT21 S100A9 SALL2 MTFR2 BBX MAPKBP1 NCOR1 CKS2 RHNO1 NAA38 PKD1 AUNIP BRD8 DLGAP5 MICAL3 KLHDC3 KASH5 GNB4 SRD5A1 PSPH LIN37 CDC14C NCAPG BTC PELI1 ME3 VPS37B SUV39H2 RRS1 RNF8 TLX2 NNMT PSMB6 CFAP90 PTGER3 KCNMA1 PBK GLCCI1 NUP35 IST1 SSRP1 KATNB1 PRPF38A LTBP3 DMD LIN52 TFAP2A SMPD3 H2BC6 TMEM65 NUCLEOLIN MAU2 H2BC26 MTF2 SHCBP1L PLK5 AK2 DCAF16 HMGCR SEPTIN2 OOEP GSK3B CAV1 LIG1 RPL24 FGD6 SEPTIN10 PHF20 TDRD9 BMP2 RNPS1 MEGF9 NEK9 TDG IGF2BP3 NEK6 H4C12 NBL1 ANKRD27 H2AC12 BCL2 CREBBP RAB2A CA2 SSH2 PLS3 POM121 HAUS6 MMP9 ANAPC16 RIDA MID1IP1 PROSER1 SEPTIN7 EIF4EBP2 PLEKHG2 DDX46 PLPP3 CHMP5 MEAF6 GSPT1 PKMYT1 PPP2R5E KIF26A DCTN2 MTA3 TJP1 TOR3A DBF4B NF1 DAP3 TEDC1 RBBP7 NR3C1 BCL2L11 EIF4EBP1 RBM8A SMC5 PATJ RHPN1 PGAP1 IQGAP3 KCNA5 CEP128 RCC1 FBXL18 SLFN11 DUSP10 DLG5 IL1A CASP7 TLR6 MAPK1 AJUBA SS18L1 TTK PDSS1 AFDN RBP1 PEAR1 UBE2C NMI DNAAF1 LIMK2 TUBB4B EIF4G1 SERTAD2 S100A11 E2F1 PDGFRB MGARP TLR3 PLK2 TP53INP1 LGALS8 ORC2 KIF6 ZNF267 PPP2R5D PSMD2 ENSA SLC38A1 CYLD HDAC8 PSME1 NRXN3 PPIL1 NINL AXL PPP2R3C SOCS2 RABIF LHFPL2 EML4 BIRC6 CFDP1 KIF5A KANK3 MRPL9 KIF12 FHOD3 H2BC5 RAP1GAP NLRP2 CKAP5 NT5DC2 CYP1A1 HIKESHI INSC CEBPG CDCA5 FGF2 PRKCD ANKRD36 UXT GRK6 IFNAR1 RECQL4 EML3 USP18 CSTF2 GAS1 CDC20B FANCG IGF1 PSIP1 SORBS2 CYRIB SINHCAF ING3 EPGN MAP3K3 HSP90AA1 CNTROB SRSF4 LZTS2 LDLRAD3 UNC119 HSPA1B COLEC12 LSAMP POC1B PRPSAP1 RBL2 MNS1 TUBAL3 MEI1 ING2 ZNF22 MECP2 IFIT1 PTPN7 OPCML ERI1 RFC2 DYNLL2 GART RBBP4 PIBF1 CNOT6L TDRD12 PTPRU H2AC4 AIF1 ZNF521 DNA2 PREX1 APP PPP2R5B NSUN2 ARID4A H2BC10 HIRA CDC42BPA CUL7 SEL1L3 SMC2 SRSF2 STAG2 C1QTNF2 YWHAQ TUBA3E HOOK3 OGT NFIC DKC1 PHF13 ARL6IP6 ESPL1 UBR2 NBN PTP4A1 OXTR STOX1 UCK2 MACF1 RNASEH2A SFPQ REC8 DNAJC2 TOP2B KIF13B APEX1 CDKN2C NOP56 ARHGAP5 ATF7IP CHMP2B CNTD1 JADE2 PRDM9 TMEM201 PPM1M CENPA TP53 DHX8 SPC25 SIRT2 MAGOHB BEX4 KRT72 DRG1 RGCC CCDC61 FEN1 RPA3 GMNN UACA EMD FAM3C NRDC MELK TTLL7 H4C14 CENPU DYNC1I1 CDC14A TUBG2 ANXA1 RMDN2 ZNF367 GPALPP1 IDO1 KIF26B H4C13 SQOR INO80C NUP214 MARCO GOLGA6L4 BTG3 UBE2G1 ERCC2 AHCTF1 EFNA5 ACTN4 H2BC17 TRIP13 ENDOD1 SMAD2 SAP30BP DCDC2 MAPRE2 ASF1B H3C1 TINF2 UBC EAF2 PPP1CB BUB1 TTC3 PTPA KIF27 GPN2 SSX2IP RASA1 TUBA3D LRRN4CL SYCP2L EIF2AK3 ALYREF SUN2 CTPS1 NDUFB5 DIS3L2 CEP63 HUS1 ATF5 HMGB1 FMN2 KNTC1 KCNN2 NREP TOGARAM1 TIMP1 PLK3 H4C2 ADGRE5 CCBE1 TGFA CUL9 TMPO POC1A LMNB2 ABHD4 ASZ1 EGR1 BMP4 RAF1 BECN1 MTCL2 STK38L PLK1 CRMP1 DRC1 CRNN H2BC15 CKS1B BCCIP KNSTRN FYN ANAPC7 RDH13 LSM11 SMC1A PTTG2 KCNK1 TOP1 UBE2I PTPN9 LYAR CNTN3 BORA CFD HORMAD1 HUS1B NAP1L4 KCTD9 ERMP1 EIF6 MARK4 CFLAR PSRC1 RAD51 CAV2 CTDSPL2 PHF8 ARHGAP19 TFDP2 B4GALT5 CHMP3 EP300 ODC1 BABAM2 DYNLT3 TTC31 BOLA3 BRCA1 LRRC15 PTP4A3 HSP90AB1 SMAD4 POLE2 PSMB10 PRR11 ANAPC5 WBP11 RALBP1 FGD4 CEP295 PRSS12 MOV10L1 RASGEF1A MITF LTBP2 CHMP4A EIF4E CDC42 NDC1 BCLAF1 HELLS NETO2 NUPR1 SRSF1 PPP2R1B CEP170 CENPW SMARCD3 PTGS2 MARCKS ASRGL1 UMPS NSG1 DNAJC9 PPME1 KIF18A DNAJC3 SPRY2 MTSS2 LRP8 PARP16 MNX1 ARID5B TUBB3 HCFC1 TACC3 RNPC3 MMP12 SEPTIN9 CCP110 RGS3 PYCR3 TAF1L RSPH1 CNIH4 TENT4A CDC26 GEMIN4 DCTN4 H4C8 HIF1A DBF4 DOCK10 TRA2B CTNNA1 SALL4 TRNT1 IGF1R CDC123 CEP44 CENPV SPICE1 NUP93 DONSON PXN ACTR1A CENPP ARHGEF10 UBL3 ARL6IP1 CAPRIN2 C1R MCPH1 VPS4A CSPP1 SACK1D VCL SRSF5 CBX1 TTC23L UPK2 VRK1 ANKRD13A CCDC88A FNBP1 DEPDC1B TK1 RAD9B ORC3 MAP9 PKP4 FBXW5 TUBGCP3 MMD HSPA13 CPAP RAD1 UBE2V2 CPLANE1 SPATA22 TTN GADD45G CCND3 CALM2 MCUB H4C1 RNF4 MAP7D1 CDKN2B ABR PLCB1 CHTF8 PCED1A MCM2 ANAPC4 EML1 ELANE PARP3 TOX CCN4 DSG2 PIK3CD PCDH7 PTX3 SRPK1 HES1 PM20D2 NCOA7 SYCE2 HMGB3 NUP54 MMS22L HINT3 TPX2 MARCKSL1 HMG20B NME6 LLGL1 GLI1 ARHGAP39 BID NUP85 MAGEL2 ILF3 MZT1 SLC17A2 RUNX1T1 SHCBP1 PDS5A RAD51C ARFGEF1 MATN2 RRP1B G3BP1 SDCCAG8 MEIS2 ELAVL1 SIX4 RELL1 CEP41 ANAPC2 RPS27A TTL CD24 DYNLL1 RGS4 SLC2A8 TGFB1 DOCK2 COX5A ELOVL7 DLGAP1 ACSL4 LPP RBL1 KLHL18 JUND PSME4 MACROH2A1 SOD3 CHST11 DDIT4 UGCG CCNF ATL2 A2M ABRAXAS1 PPP1R9B SLC16A3 KLHL42 EZR TEX15 TXNDC9 CYB5R2 PRICKLE1 MXRA5 PRP4K ALS2 BTRC CDH6 CDK11B CIAO1 GEN1 C1orf146 CLDN11 MYBL2 PNN YWHAH MYLK UNG SLC7A1 PIM1 DDRGK1 CNEP1R1 GDI2 CCNA1 NFXL1 FST PPP2R3B MSX1 CHMP4B SNRPG KLHL21 H2AC18 TERB1 PRC1 STARD9 LSM2 KIFC2 CLIP1 IDH2 UBE2D1 SPAG5 SYCP2 HNF4G TAF15 SMARCAD1 LXN TBCE RUMY2 TDP1 FBLN1 NTMT1 CHMP2A PCBP4 NDEL1 ARL8B GLIS2 WDR62 GPR19 ADAM17 CDK2 KIF1A TSPAN5 MORC4 ARHGEF39 ASPH KIF21A DNAJC6 CLU ANKRD17 NUP188 GORASP2 EBP ELF4 DDX4 RMI1 CLN6 BAALC HIPK2 DRD3 SPTAN1 B3GALT2 AURKAIP1 PHLPP2 CREBZF KBTBD8 PIWIL2 VTA1 YBX3 AURKB NFIB PANK2 MYH10 ARHGAP42 RAD54L WDHD1 GOT1 GGH MAPRE1 EFHC1 H3-3A DIAPH1 DEPDC7 EMP1 ENTR1 CDKL5 INSM1 ATAD5 HAS2 DCTN5 H2AC19 SLBP VEGFB PSMB1 YWHAZ DTL KIFC1 ODAM TUBG1 LPIN3 DCUN1D5 FANCE TUBA1C TOPBP1 DCP2 CCDC57 H2BC14 STXBP6 NOCT AFG2B LPIN2 MMS19 SPTBN1 ANKRD36C KIF18B POLE CENPK MXI1 BRME1 MAP2K6 NASP MTMR2 HJURP ARHGAP10 TP53BP1 SNCG SCD NUP107 PKHD1 CDC23 SMAD3 NCAPD2 S1PR3 PRELID3B WAPL PACS1 MESD UNC5CL GPD1L NAA10 SHC1 KIF4A F10 RASSF1 FBXW11 H1-0 DSN1 KIF22 ATAD2 DLX1 QSER1 HUNK SIRPA SYCE1 CENPC H2AC7 TOP3A KIF14 FRAT2 KMT5A TCIM TSN KLHL22 SLC14A1 SPAG8 BCAT1 CDCA3 CTCF LMNA NFE2L3 TRAF3 CKAP2 PSMC5 GAS6 FBXW7 ESCO1 MASTL CDK14 ARHGEF7 RFC5 GPATCH11 NUP205 KIZ NIF3L1 CSGALNACT1 INCENP MYCBP2 RAD23B KIF16B CCSAP PHLDA1 PCGF5 SMARCC1 MAD2L1 ARL8A PSMA5 CDCA4 DPF3 NUDC CENPE SHOC1 MRPL46 MAD2L2 BOD1 H3C3 ZC2HC1A NUP37 MYBL1 USP37 VPS25 ARF1 CSNK2A2 IHO1 ATP1A1 COMMD8 TNKS MEST H2AC20 KLF6 RACGAP1 PSMC4 GUF1 BRDT DUSP1 KIF2B PIN1 YEATS2 NRGN ORC4 RANBP1 RANBP2 CALM3 RPA2 FANCC ECT2 PKD2 HDGFL2 PNRC2 TUBB6 TFRC CENPI KIF20A PPP1CC TTLL12 NDC80 MEIS1 CXCL14 EMC8 TNFAIP2 PSEN2 PSMD9 CMSS1 OFD1 TUBA4B TOP6BL ART3 ARHGAP11B ACACA CEP95 B9D2 NEIL3 PSMC2 PSMB3 H2AC14 SUPT4H1 MTMR6 SLC25A27 MTSS1 TACC2 RAB11FIP4 KIF20B UBE2E1 LRPPRC HPRT1 PPP2R2A DYRK3 POLD1 PARP4 SMC3 OPHN1 ADCK2 RAD51AP1 CENATAC SMC6 MCMBP PTN CLTA CDR2 TICAM2 LSM10 IKBKG HK2 PLSCR1 ERCC1 ABRAXAS2 PPP2R5A KCTD2 PSMA2 TASOR MKI67 VANGL1 SLC22A3 JKAMP NFE2L2 MLH1 SYNJ2 SKP1 CHMP7 KLRK1 CRK BRIP1 TSKU TMSB10 HAUS4 KIF2C WRAP73 RRM2 TRAT1 YTHDC1 MNAT1 BIRC5 NGRN H2AZ1 CYTH2 TXNRD1 STXBP4 C6 ANP32E PLRG1 BACE2 RAB1B CSNK1E TNFAIP8 KLC3 LARP4B ATRIP PA2G4 CEP85 PRKACA TDRKH NUP210 CASP3 GPM6B DUSP4 SGO1 DBN1 IGF2 CACYBP IFT20 PIAS4 YWHAE CCDC150 SPECC1L CCDC80 MEAK7 INSR POU2AF3 TRIM45 CEP164 BAG6 TBL1XR1 SNTB2 HECW2 ORC1 PLAG1 TMOD3 CHMP4C YEATS4 ORC6 EXTL2 SEM1 IDI2 USP53 PNMA1 SLAMF8 TTC38 RANGAP1 DNAJC21 PPP1R2 DYNC1H1 SPIN4 FGF1 ARMC1 CDKN1B NIN RAD51B RSRC2 EDN1 USP44 WNT4 ANAPC13 BCAR1 BIRC2 CEP350 QRICH1 H2BC8 ETV4 ADAMTS2 SHBG PIP4K2A CDC25C RSF1 ASPHD2 TSG101 NT5DC1 TUBGCP6 MTUS1 TRIM59 PSMD5 TYRO3 SPIRE2 DDIAS MISP CCDC69 ZCWPW1 PDE3A KIF19 NUBP2 TOP3B DESI2 RECQL5 WEE2 MAP3K2 PTAR1 ALMS1 ATG4B SENP6 INVS PPP1R8 NUP43 HFM1 SAC3D1 TCF19 LCMT1 NPM2 COQ9 RNF126 KAT5 CEP290 CHD3 OVOL1 CDC25B DCUN1D3 NUP98 NEXMIF CTBP2 CASP2 TPR UBE2E2 PLAU HERC2 NLRP1 REEP4 TTC28 CDKN1C H2BC9 H2BC4 PUM2 CDK5RAP2 HOXA13 UHRF1 SYCP1 KMT5B COP1 PBX3 TPRKB KIF4B CEP43 OSBPL6 NUMB HYAL1 SLC39A10 BTNL9 SLX4 NIPBL H2BC21 SPIRE1 PSMB9 RMDN3 PLEK2 BANF1 SLIT2 RPS27 XPO1 SMARCA5 PPP2CA MXD3 ARAP3 KIF5B HERC4 NCAPH ARHGDIA H3C6 UBE2B HSPA8 MAPK13 FBXO11 CDC42EP2 MSH6 KLC4 CHEK1 SVIP FRZB HAUS5 SEMA3B NME7 KATNAL2 FAN1 PCID2 POLD3 TAP1 IK ARL3 PTS SPHK1 MEPCE SLC44A2 CLK4 PSMB2 CHMP6 BRCA2 GNAI1 DYNC1LI1 ACOT13 CDT1 CMA1 H2BC12L FKBPL COL4A4 TBCK PAG1 GSN H3-4 CDKN3 COL7A1 H2AB1 C2CD5 ANXA3 TYSND1 BMP7 CCNG2 PPP1R10 NUP153 ANKRD53 SMC4 KLHDC8B CCN1 RHBDL3 RFC4 CCND2 HDAC6 PPM1D SHROOM2 CLTCL1 SMARCA2 GSE1 PSMB8 RAD18 RFC3 H2AC6 RMDN1 RAD17 PCNA SIRT7 GINS1 BOD1L1 RIMKLB CEP162 SBDS RBM14 RIOK3 RNF168 PRKCB GEM ARPP19 MSH3 PSMD7 NUF2 NCEH1 EPB41L2 LUM SPDL1 PDGFB PRIM1 MAP1S DCTN3 PRMT2 ADH4 SYNCRIP KIF3C USP16 CENPH DDR1 PLBD1 MBD4 AGFG1 DEPDC1 DHCR24 CAVIN1 KDF1 CD2AP RSBN1 DYNC1I2 RAD50 PAQR4 HDAC3 KPNB1 SGCD SLC25A5 NCAPD3 SRSF10 ILF2 FABP5 C2orf69 DNMT1 TAB2 MCM6 CENPL MAD2L1BP YTHDC2 LSM4 TUBB PDGFD CEP131 LDB2 DR1 BIN1 UBN1 ERCC3 NUDT5 RBMS3 ZFX MANEAL GTPBP4 UBXN11 GGCT MAN1A2 DAPK3 WNT5A INSIG2 AKAP8 KPTN TYMS USP1 TBCCD1 SLC35E1 FOXM1 POLA2 RPS6KA5 MCM8 MIS12 RDH11 PLEKHA5 WSB1 MAP3K11 ABCC5 GCLC PHGDH CDK1 MDC1 CC2D1B RICTOR TUBA4A MEIKIN FARP1 SLC20A1 PAFAH1B3 RIT1 EFNB2 PRADC1 HAUS3 TACC1 DPAGT1 HSF2BP OSER1 STAT1 HSPBP1 NAV2 TREX1 PSMD1 CDC7 MAPK3 DPYSL3 KIF25 H4C15 KBTBD2 ABHD10 E2F6 GARS1 CEP76 SLC38A2 HLTF BANF2 ZFPM1 C1orf21 CMC2 WASF1 FRY KIF2A SHROOM1 FSD1 TNFSF4 ACTN3 PRKAR1A ZNF385A KATNBL1 AKR1C1 YPEL5 TUBB1 STAU1 MARF1 PARP1 DNAJA1 PHTF2 AVL9 PSEN1 FNBP4 DYNLT2B SFI1 KDM4A PSMC3 CENPX SFN NUDT7 EML2 PSMD13 CDC42EP1 NOLC1 MTCL1 PSMD8 TMCC1 CEP104 FANCA AQP3 DDX3X PYGL ESCO2 CEP126 ZNF207 HOXC10 CXCL12 ANP32B SH3GL2 CCNB1 TPM2 TMEM138 INTS13 MDM4 FDCSP CNIH2 PRM1 PSMG2 BBS2 ANAPC1 DHFR PPP4R2 TNPO2 FANCL HPF1 SLC1A5 GOLGA8A ARHGAP18 CHFR H3C14 PLEKHG6 HSPB1 PRKCA H2BC12 TBP TMSB15A ZBTB14 SCUBE3 LBR MCM10 HMGA2 APOBEC3B CDCA7L TPD52 CSNK1G1 ZSWIM7 OBSL1 FOSB SMARCD1 SIRAL2 CEP55 HNRNPD SMPD4 JPH1 EZH2 BUB1B GPC6 AKAP9 CLTC CETN2 HTT MRE11 VEGFA NCS1 DPP3 SLC12A2 ZWILCH SPIN3 ZNF217 LIX1L MT2A CBX5 TAF9 H3C15 H3C4 GINS2 DET1 JTB TTF2 MAP10 PSMA6 SKA1 TUBD1 CDK4 PAICS PCOLCE ASF1A INS YWHAG CDK6 TNS2 POGZ SLC7A7 CORT GADD45B ADAM22 BABAM1 LMNB1 MAP4 STRA8 PSMD4 PIMREG XRCC3 ALKBH1 PSMA4 TOM1L1 GJA1 PRDX4 ARHGEF3 MRC2 DOCK4 TOM1L2 UBB CDCA7 KLC1 PHIP INTS7 WEE1 SLCO1B3 RNF138 H3C12 MET LATS1 SUPT16H LIPH ABCA5 TPPP RANBP9 DNAJB1 TIPE1 TFDP1 OPTN NR2F2 G2E3 PSG5 MAP7D3 DZIP3 CNN2 AKIRIN2 NEK2 THSD4 MNT PHOX2B RIN2 SLC1A4 KIF23 LIN9 CEP120 ANAPC10 PSMA8 SLC7A5 FLNB MAJIN KANSL1 WASL PAN2 ATXN1L AFG2A SOX9 ANPEP MED20 STAG1 TOPORS DYNLT1 PHF5A NOTCH2 MAD1L1 BIRC3 WIPI1 DIAPH3 GALNT7 PAGR1 NUP62 EED MTHFD2 ZBTB17 SPAST NUP88 LYRM7 CCNE1 ARHGEF1 H2AX WNT10B KDELR2 RIF1 GIT2 KLHL23 C14orf39 ASPM MTBP RTRAF ABCC1 NFYA ZBED5 ADA BCAR3 CORIN TGFB2 BARD1 DNMT3B TOP2A ARF6 POLB TGFB3 TUBGCP2 SET C1GALT1 ATOSA MLH3 PRDM7 CCNB3 RRP1 AMIGO2 GAS2L3 ADIPOR2 SMC1B MAP3K20 AURKC CENPQ POSTN CXCR2 TEX11 WDR73 STIL CEP19 BTBD18 EGF GADD45A HSPA14 SELENON MOS DNMT3L KLF9 PHB2 ARHGDIB BCR EXOSC8 CEP57 ORC5 TERT TRAM2 MDM2 IQCB1 SKP2 H3C11 ARHGEF12 CKAP2L ZNF518A ELOVL2 DCLRE1A CDKN1A USO1 CUL1 PSMC1 NCAPG2 PIF1 NEK8 LATS2 ARL2BP TIPIN TEX12 MAEL NEUROG1 FBF1 CELSR3 WDR90 EVL TMEM9 NUP58 MYH9 TMEM97 MAT2A DUSP9 UBE2S SASS6 NAP1L1 H2AC11 NEDD9 KAT2A RABGAP1 E2F8 CENPN CCN2 PDCD5 BOD1L2 CLSPN RAB11A JPT1 FMNL2 DCN SELENOM BGN PRPS1 TENM3 YTHDF2 H3C10 POLA1 NAB1 PKM TUBB4A PKDCC FANCD2 MYB MARCHF3 RBM15 PSMD6 BIVM CDC6 HEPACAM2 PCLAF HPS4 HACD3 CCAR2 TRAPPC14 CCDC14 ASXL1 BTG1 CIP2A CENPS CALR SETDB2 TP53BP2 PDCD10 KNL1 CPED1 DUT CHAF1B NSFL1C NCK1 PSMB7 CDK13 H3-3B JADE1 PSMA3 FLCN TIFA UTP25 E2F7 AMD1 CAD TAOK1 NSMCE2 AAAS KIF21B STAG3 TMED3 CCND1 PASK LAMC1 CEP97 SQLE ZNF276 VPS4B CHMP1A RUMY3 PUM1 CHAF1A NFYB H4C11 SEC13 GPSM2 PRKD1 ATAT1 CENPF TOGARAM2 CHEK2 BRMS1L SCARA3 H3C8 RNF212 E2F5 RPA1 FBXO5 CDK7 TIAM1 INPP5K ATM MEP1A ABCC2 ACTR3 HSPA2 ANAPC15 SGO2 MYO1E G6PD TUBA3C FAM111B STMN1 SH2B1 TUBA1B DYNC2I1 UGGT1 DCTN6 LRRC1 CDH10 NR4A3 USF2 MRPS15 MEIOB FGA SPOUT1 CDC27 MCM3 POLE4 CETN1 HASPIN CAPG H4C6 TADA3 SEH1L NUDCD2 OLR1 H4C5 E2F4 MCM5 PIGA HSPB8 EDN3 ICMT TUBGCP5 NSL1 ACAP3 MZT2A DCTPP1 H4C4 RCCD1 RHOT2 WRN UQCC1 SH3BP4 ZNF614 DCK VRK2 SUGT1 PLP2 DDX11 HSPA1A TFF3 CDR2L RAPGEF5 FASTKD4 MIS18A SUMO1 FSCN1 HMGB2 WASHC3 CCDC6 EWSR1 CCNB2 FANCM ARHGAP4 PAPLN FZR1 HOXA10 ARHGEF2 B3GNT5 KLHDC9 PLSCR4 PINX1 CEP135 GATA6 ZMYND19 FGF10 FAM204A SUZ12 PPP2CB LPIN1 NEK11 PPP1R12A H2AC8 DIDO1 SIN3A KATNAL1 FIGNL1 SNRPD1 RND2 CEP250 CUL5 RHOBTB3 ERCC6L LDLR BAG3 POLD2 ZRANB2 CUL3 H2AZ2 MAPRE3 CEP72 TUBB2A RAPGEF6 KIF15 ITGB1 PIN4 PCF11 ZNF587 PAIP2B SP1 G0S2 NCK2 CEP192 ANXA11 MSH4 ARL4A PRMT5 UBE2T CDV3 CNOT7 H2AC21 RCBTB2 P3H4 TBL1X NEDD4L H2AJ TRNP1 UMOD LCMT2 TMEM243 DCLRE1C WDR76 MID1 CSNK2B GINS4 CDKN2A AP3M2 CEP152 PPP2R2D HDAC1 ARGLU1 TMEM14A GMPS SPC24 TMCO4 NEK7 HDAC2 PLK4 RAD21L1 ADAMTS6 KIF1B B4GALT1 SYNPO POGLUT2 SYNE3 RAD51D CEP70 CCNE2 RNF141 ANKLE2 HERPUD2 GABPB1 MAPK15 CDC73 FBXO28 CPNE8 ARHGEF11 CCDC8 BRD2 NUSAP1 RALGPS2 RAB8A H2BC1 TRAPPC12 LEMD3 GCLM POM121C RCAN1 BLZF1 FAM110A DEK FOXN3 PFDN2 ODF2 ABI1 DMC1 RASA2 WASHC5 PDS5B CLIP2 AP3D1 CUL4A CRYBG1 FADD DMBT1 HRH1 SAXO6 H4C3 SAP30 MEIOSIN TERF1 H2BC7 CDC14B ANO1 PRR5 HMGA1 LIN7A IFT25 PARPBP

Column: supp_gad.350078.122_Supplemental_Tables.xlsx-Table_S5b_Chord_Diagram-Unnamed_4
Caption: Supplemental Material
Genes (507): GPER1 DDX11 CCDC69 CDC42 CEBPB SGO2 DYNLT3 SMC1A PRC1 E2F8 H1-5 DFFB XRCC2 SMARCA5 ZWILCH CDK2AP1 BIRC5 CDK5RAP2 FANCD2 RMDN3 NCAPD2 GPSM2 MSH6 BANF1 SGO1 DYNC1I1 TEX14 RPA4 H1-10 DLGAP5 REC8 PLK3 INO80 KIF14 DSN1 BOD1L2 PLK1 OR2A4 FAM110C H1-3 DNAAF1 IK ARL8B KIF18B PRM1 EML1 H4C15 MIS12 H4C14 RFC1 H2AX ITGB3BP MAD2L1 MMS22L CDC6 MAPRE1 NBN PHF2 PTGES3 H4C13 POLG2 DYNLT2B HSP90AB1 MCM5 SYCP2L KIF2C TMEM201 XPC HAUS1 PHF13 H1-2 CENPS SMC3 HMGA1 TOPORS NSL1 DACH1 NCAPH ERCC6L ODF2 CENPP FANCM CKAP5 AHCTF1 H1-4 ORC3 NDE1 CETN1 DCTN3 POLD4 KIF11 RTF2 EMD HAND2 H4C2 CEP89 YY1 SBDS RMDN2 SPC24 NAT10 RMDN1 MEF2C SMC4 CENPK WRN CKAP2 PLRG1 RFC5 KIF2B PCNA FAM110A PINX1 PHF6 PMF1 SPC25 AUNIP NUBP2 ZPR1 MAPKBP1 LONP1 GINS4 ARL8A PPP2CA ZRANB3 PRIM2 MISP PLEKHG6 CTNNB1 RCC2 POLH CDC45 H4C5 SPAG5 NPM1 CDC14B CENPT POLA1 KATNA1 DCTN1 AKAP8L PPP2R3B RNASEH2A ACIN1 CENPX GEM CLASP2 KIF20B PPP1CC KATNAL1 NUF2 NUP62 H3-3A BAZ1B CDK2 CENPV KATNBL1 RANGAP1 RSF1 NABP2 CDCA5 BUB1 BLM XRCC3 RADX EFHC1 RNASEH1 HELLS FEN1 NCAPD3 ASPM CDC25B WAPL AURKA TNKS AIFM1 RBBP4 MIS18A HMGB1 CENPE KASH5 H4C3 KIF2A LIG1 DCTN6 ERCC5 MSH2 RUVBL1 RB1 PLK2 GEN1 CENPA DBF4 H4C8 XPA ORC4 CENPO RPA3 RFC3 PKP4 CDT1 MAPRE2 MAPRE3 ALMS1 POLE ZNF276 NUP85 RTEL1 SEPTIN6 CHEK2 ZNF207 ORC5 ABRAXAS2 POLE2 CSPP1 SMG6 TOPBP1 RAB11A TP53 CDC20 BRCC3 NUSAP1 DNA2 MRE11 MAP9 CENPB MEN1 RAD51AP1 TERF1 DMAP1 NDEL1 FAM161A TENT4A NUGGC RNASEH2B KIF18A PIF1 NEIL3 RAE1 CDC5L BOD1L1 BRCA2 RECQL4 CEP63 TACC3 NR0B1 KANSL1 CLSPN H4C1 NEK7 MCM8 CTTN CENPN RFC2 SKA3 UNC119 DYNC2I1 KNL1 BUB1B LRWD1 LATS2 CNTRL GINS3 HAUS8 UMOD SMC6 NDC80 KATNAL2 CENPC MCM10 SS18L1 H4C12 KNTC1 MCPH1 TUBGCP5 IKBKG RACGAP1 ORC1 DYNC1LI1 HJURP HSF1 FANCI FBXO5 TIPIN MCM4 CDC7 CCNB1 SKA1 GMNN NCAPG WDHD1 UPF1 NUP107 PRIMPOL GINS1 WDR62 NEK2 BECN1 PPP2R1B CTDP1 HNRNPD TOP2A BOD1 POLA2 H1-0 PRPF19 ZMIZ2 TP53BP1 TBCCD1 ATRX CDCA8 TPX2 MEIKIN TONSL CDC14C SENP2 GPATCH11 NUMA1 CENPU WDR73 DONSON YPEL5 LIN54 ANKRD53 CUL3 TUBGCP4 ETAA1 POLD1 SMARCA4 CDC14A CALM3 CEP44 ZMPSTE24 NIN INCENP RNASEH2C H4C4 CHMP1A CENPW HMGB2 CENPQ UBC BEX4 DBF4B RPA1 CALM2 RAD51C RIF1 UBXN2B PLK5 CENPL MCM7 ACD FBF1 MAPK14 AICDA BCL6 KNSTRN AURKB RAD21 CENPH MAPT ZWINT RASSF1 HELB VPS4B PRIM1 SKA2 POT1 MTCL1 HNRNPU SPOUT1 CHAMP1 ORC2 SEPTIN2 H4C11 MAP10 KLHL22 SMARCAD1 RBBP7 KATNB1 BCAS2 HSP90AA1 UHRF1 CEP95 CENPF KLHL21 MIS18BP1 IRAG2 H1-7 RAD51D SACK1D PLK4 UBE2B NASP TUBGCP6 KMT5C FBXO28 H1-6 SMC2 VPS4A AURKC ABL1 POLD3 CENPM E2F1 PPP2CB RASSF2 AAAS RGS14 STAG2 PPP2R1A AKAP8 RASSF10 MEAF6 TUBGCP2 KMT2A BIRC6 POC1A H4C6 RPA2 POLE3 SMC5 RAD18 TFDP2 NUP133 SMARCAL1 CEP85 OIP5 LATS1 RBBP8 ERN2 CEP104 NUDCD2 NUP37 ZNF830 NCAPG2 WIZ BCCIP POLD2 BUB3 PRM3 CEP19 H1-1 MCM3 DCTN4 MCMDC2 DCTN5 TERF2 RFC4 H1-8 TTN UBA52 CDK1 TTC28 PELI1 ANAPC16 APP CKAP2L SEH1L POLE4 HMGB3 MAD1L1 RAD51B UXT POC1B TIMELESS FRY GINS2 CLASP1 PRM2 RAD51 NEK6 TUBGCP3 CFDP1 H3-3B NCAPH2 HMGA2 KMT5B TUBG1 MCM2 NSFL1C CENPI CALM1 SSBP1 PSRC1 ORC6 NEDD1 NUP43 NEDD9 TPT1 GOLGA2 CBX3 E2F7 TREX1 CSNK1A1 CEP128 STAG1 SEPTIN7 TEX264 SPDL1 H4C9 MCM6 TFDP1 HMCES BANF2 ZW10

Column: supp_gad.350078.122_Supplemental_Tables.xlsx-Table_S5b_Chord_Diagram-Unnamed_5
Caption: Supplemental Material
Genes (472): HNRNPA2B1 TSLIG3B CNOT6L LUZP4 MTREX EIF5A CWC15 PRPF6 PRPF19 RBM22 SMN1 WDR77 LUC7L H2BC5 AQR HNRNPU POLR2H POLR2B RPP25 THOC5 EXOSC8 H3-3B H2BC12L SRSF4 ALKBH5 AAR2 CSTF2T GTF2H4 CNOT10 RPP21 PCF11 POLR2I NUDT21 SNRPN GTF2F2 CSTF2 METTL3 POLR2C POP5 SNRPB2 DIS3 SNRPA CTNNBL1 PRPF8 NVL SUGP1 GTF2F1 H2AX EFTUD2 EXOSC7 POLR3A HEXIM1 CD2BP2 HNRNPD ZRSR2 RBMX NUP107 NUP205 FYTTD1 SNRPE CLP1 RTRAF SNRPC SF3B5 NUP153 DCPS CNOT7 SNRPF CSTF1 H4C4 PPWD1 SLBP EXOSC9 GTF2H3 ZNF473 DDX19B SF3B2 H2BC13 MEPCE H4C3 XRN1 FUS CHERP POLR3GL WTAP POLR2J3 H4C15 H3C6 WBP4 HSPA9 H2BC15 MNAT1 NCBP2 DHX38 ZC3H11D TSEN34 YBX1 CLNS1A NUP88 SMNDC1 DCP2 ZC3H11B POLR3H SNRNP25 CHTOP AAAS H4C14 MPHOSPH6 MAGOHB SEH1L GEMIN6 POLR1C SNRNP27 USP39 SNRNP35 SNRNP48 TXNL4A PTBP1 NXT1 THOC2 NUP160 LARP7 HNRNPC U2AF2 ELAC2 ISY1 H2AC8 RBM15B CWC25 POLDIP3 H4C8 CRNKL1 WDR33 RPP30 LSM8 SART3 SF3B6 POLR3C PPIL4 TXNL4B TGS1 SNRNP70 ZMAT2 SF3B1 TRA2B H3-3A H3C14 UPF3B H2BC9 SMG6 NUP98 CNOT3 SRRT NUP37 NUP133 CSTF3 H2BC7 PRPF31 PPIH FIP1L1 H4C12 SMG5 PRMT5 SMG7 TPR XPOT H3C12 THOC6 TSLIG1 POLR2K ENO2 EXOSC6 XRN2 SNRPD2 RANBP2 POLR3F RRN3 HNRNPH2 POLR1H GEMIN7 ELAVL2 WBP11 SART1 ZCCHC7 PPIL6 HNRNPA3 CCNH PCID2 NUP35 DHX16 SYMPK NUP85 CWC22 ZC3H11A PAPOLA PAPOLB CNOT8 SETD2 RBM5 ENO1 H3C8 H2BC21 H4C9 CDC5L POLR2J2 HNRNPUL1 CPSF1 POM121 NUP210 TSEN15 NXF2B GEMIN2 TENT4A NUP43 SNUPN SNRPG HNRNPA1 DDX39A TRNT1 H4C13 GLE1 THOC3 UPF2 XAB2 LSM7 H2AC20 H3C13 NXF1 TSLIG2 PPIL3 H3C11 NUP93 SNRPD3 LSM6 NCBP1 HNRNPF H2BC4 U2AF1L4 DNAJC8 HSPA8 PAPOLG EXOSC2 PRPF4 DCP1B SF3A1 POM121C RPP14 PHF5A POP4 POLR3D H3C3 ARFGEF1 RAE1 LSM1 PABPN1 EDC3 PDCD7 CDC40 C1D SRSF1 THOC1 POLR1B PHAX SKIC8 PCBP1 CNOT6 H2BC11 DDX39B POLR3B TAF1B H2AZ2 EIF4E NUP58 PARN UBTF DCP1A SKIC2 SRSF10 CASC3 H2AZ1 GTF2H1 SNU13 H4C2 NDC1 RNPS1 PRPF39 EXOSC4 TSEN2 NUP155 HNRNPK H2BC8 SRSF3 DDX5 DDX1 LSM10 NUP214 CDK7 SRSF11 TSEN54 NUP62 SF3B3 NSUN2 H2BC14 SF3B4 H3C10 DDX25 SRSF9 CWC27 CPSF4 YTHDC1 NXF3 RBM17 H2AC14 SNW1 LSM5 MCM3AP UPF1 POLR2E DDX46 SRSF2 GEMIN5 SNRNP40 H4C11 HNRNPR AKAP8L DDX23 POLR2F H3C7 H2AC7 NUP42 ERCC3 POLR1F SLU7 HSPD1 DHX15 GTF2H5 PPIE DDX19A TAF1D POLR1E SEC13 RPP40 CNOT4 POLR2L GEMIN4 EXOSC5 SRRM1 HNRNPA0 POLR2A LUC7L3 HNRNPH1 TAF1C CCAR1 EXOSC1 H2BC1 SMG1 LSM11 PCBP2 SNRPD1 RTCB SYF2 GEMIN8 DDX6 SRSF6 H3C15 EIF4A3 PNPT1 CNOT9 CPSF3 H3C2 POLR2D CNOT1 ZMAT5 TFIP11 H2AJ PRPF40A RBMX2 LUC7L2 H4C1 SF3A3 POLR1A PRCC EXOSC3 POLR3G POLR2J U2AF1 POLR1G METTL14 TAF1A PPIL1 DHX9 H3C4 HTATSF1 H4C6 SRRM2 H2BC6 H2BC10 TBP H2BC26 PATL1 ALYREF PUF60 SUPT6H GPKOW POP7 RNPC3 POLR3K THOC7 AGFG1 SMN2 LSM2 BUD31 HNRNPM POLR2G PRPF3 ZCRB1 LSM4 SRSF5 RBM8A NUP188 CNOT2 LSM3 PRPF40B POLR1D CPSF2 RPP38 H2AC19 NUP50 HNRNPL H2BC17 EXOSC10 EDC4 GTF2H2 SKIC3 GCFC2 H2AC6 ERCC2 H2BC3 IWS1 CPSF7 DDX20 POP1 NXF2 SNRPB DDX42 NUP54 HHEX H2BC12 RAN H2AC4 H3C1 PRPF18 BCAS2 PLRG1 SF3A2 SNRNP200 H2AB1 SF1 CBX3 SNRPA1 PQBP1 SRSF7 ENY2 PRPF38A H2AC18 ENO3 WDR74 U2SURP SARNP ELAVL1 H4C5 MAGOH

Column: supp_gad.350078.122_Supplemental_Tables.xlsx-Table_S5b_Chord_Diagram-Unnamed_6
Caption: Supplemental Material
Genes (726): BUB3 H4C4 LIG1 CCNE2 RIF1 GTF2H2 XPO1 LAT TROAP GRAP2 ABCC1 H2AC8 POLD2 H2BC7 BRIP1 ZNF830 PRPS1 BUB1 DNAJC9 FAT1 TINF2 UBE2T DTYMK TMEM186 XPA CLSPN TCEA1 BAX MLH1 LARP7 LCT RBX1 CTPS1 NFATC2IP PPIE POLR2B PAXIP1 USP45 ESPL1 KIF14 RNASEH2B EXO5 TP53BP1 ATR PTTG1 BLM CDT1 EXO1 POLL HMGB1 TAF4 USP7 SMC4 RBBP5 SYCP2 H2BC14 IL15 CCNB2 GMPS PARP2 PRKCA ZNF273 PRP4K MBD4 ADA RPA2 RNF8 FAAP24 RAD51D GFRA1 CHAF1A PTPN22 COPS3 SUMO2 YWHAZ ALKBH2 USP1 DDX11 RPA3 DNAJC5 MACROH2A1 CNOT9 RTEL1 ZBTB35 RAD9B ACTR5 CNTRL H2BC15 LSM4 CSTF1 NEIL3 RAD23A FANCF NINL TCERG1 NBN GLMN GTSE1 GNA15 RMI2 ERCC8 GTF2H4 SPRTN SRSF3 DDB2 NUP93 SMARCA4 TRAT1 ITM2A ACYP1 COPS4 CPSF4 CENPF CDC23 SMC3 METAP1 RAD23B DNTT ACD ASCC1 CTCF SEPTIN6 FBXW11 OGG1 NUCKS1 CHI3L2 BUB1B ZNF85 TERF1 SPAG5 COP1 TMEM131L POLE2 RBBP4 TMEM106C EXOSC2 MRE11 RAD51AP1 CASP6 HMGB2 ZBTB39 UBE2I MYBL1 TERF2 UIMC1 XRCC6 NR2C1 FUBP1 FANCE RPS27A TBCD NEIL2 SNRPA1 KIAA0930 RNF4 CD1E RAG2 PPP2CA SRSF10 GEN1 TTF2 EPHB6 IDH3B CCNB1 XRCC1 BAZ1B UBB RHNO1 POLB MPG ANP32E RCBTB2 SMARCA5 CDC25B HDAC4 ATN1 KIFC1 SNRPB PSIP1 CDKN2C DEK BABAM1 KIN RAE1 EP300 H2AC20 ZNHIT3 MSH2 CDK7 ALKBH3 MCM2 VAV1 POT1 APEX2 RRM1 H4C9 WDR48 ITGB3BP GPS1 POLR2D MCRS1 TRIM28 CDKN3 MTF2 TCF7 APBB1 REV1 CHD1L RPA1 SUZ12 H2BC12L TRIM25 UBA52 ATAD2B UBE2C CCNH SMC5 FRG1 DNA2 RAD51 FANCB RFC3 CDK1 HIRIP3 POLR2G PPP2R2B NTHL1 ZNF184 ZWINT ERCC5 KAT5 MAZ XRCC2 ALKBH5 CETN2 KDM4B UBE2L6 SRPK1 PARG ERCC1 GNPAT BLMH NCAPH H4C1 MUTYH CCND3 H2AC19 PRIM1 NFATC3 SMC2 POLN HMGN4 SSRP1 SNRNP200 VCP RFC2 CSNK2A1 MAPRE1 RBCK1 ZAP70 ASXL1 CTBP1 H4C13 HMGN1 EZH2 TAF1C APEX1 SLX4 XRCC4 GATA3 RAD54L KDM1A POLA1 MAT2A TFDP1 TERF2IP POLR2K CD1A POLR2E HDAC3 TDP2 MCM5 PRKCQ COPS7A STAU2 H2AC18 MAD2L1 GINS1 PCLAF SRP9 H2AX EXOSC8 KCTD20 H2AC6 UVSSA TTI1 PPP4R2 MNAT1 GTF2H5 TDG H2BC10 ALDH1A2 SEC31A PLK4 ERCC6L2 HCFC1 CPSF1 CCNA2 HLTF POLR2H RECQL ADPRS INO80D POLR2J NFRKB MRPL9 TBCA UBA7 PAICS COPS7B RAD54B ADK RPIA PIAS1 MDM2 PHF20 UBE2B AURKA H4C11 PNKP SEM1 PALB2 PARP4 POLR2L EIF3H EYA4 CYB5B CCNA1 KIF22 BARD1 H2BC5 TRIM24 POLD1 INSIG1 INO80 TOX ATRIP STAG2 STIL DDX46 SSBP2 H4C14 RNF168 LIG3 EME2 CXCR4 ABRAXAS1 NFYA H2BC8 H2AZ2 H2BC6 HUS1 FADS1 SH2D1A DBF4 AQR POLR2I ARHGDIB RAD52 ABCB7 MPHOSPH6 HPRT1 DESI2 GTF2H1 FANCA DCLRE1C H2AC7 TMPO CD1B H2BC1 HMGCS1 ARHGAP19 CPSF6 MSH6 SPIDR NASP H2BC26 POLE4 ZNF84 CEP290 CASP2 TP53 H2BC13 SLX1A FANCI ACTL6A CCNF CBX1 TTK INO80C HERC2 LBR EYA1 PRPF19 REV3L RMI1 PCCB RAD51C TIMELESS BCAS2 ILF3 UBR5 DDX39B MGMT RNASEH2A USP10 ACTB FOXK2 MCM7 ATP11B RFC5 DTL RBBP8 FDFT1 CNOT3 RAD21 KIF23 RAP1A STMN1 PAQR3 CHEK1 POLH ASCC2 NUP205 SMARCAL1 HROB CDC25C SMPD4 ASF1A DCLRE1A ERCC6 NELFA ORC2 PMS2 CAD DPAGT1 MELK ABL1 WDHD1 TIAL1 H2BC12 CEP164 RB1 H4C6 DNMT1 CENPC RAD51AP2 MYBL2 FEN1 RCE1 CDC27 TLK2 SUMO1 RRM2 FTO TBC1D31 XAB2 SSBP1 ZNF101 EYA2 TOPBP1 UBC SRSF11 CUL4B CHRNA5 MCM6 TDP1 RAD9A BAP1 SNRPA FAAP100 PPP4C SEPHS1 SIVA1 RPP30 POMK EME1 PFDN4 NAE1 H4C2 LCOR UFD1 POLR2A PARP1 POLE CENPA TIPIN MCM9 IL10 H2BC3 TCF3 SUMO3 PPP2R5C YY1 HNRNPUL1 CLGN POLK XPC POLD4 FANCM BRCC3 FASTKD2 H2AJ DPY19L2 GTF2H3 SMUG1 CDK2 POLI ARHGEF7 KPNA2 NFYB KATNA1 SAC3D1 TTF1 RTCA FAAP20 FNBP4 MAP2K6 CDC6 ASCC3 PRKDC ATM CENPS FANCL CD1C RAD51B DDX23 COX11 GLRA2 POLQ BID NSD2 DDX39A H2BC21 PPP2R1A TAF11 CENPX ZNF253 RFC1 DCP2 PRR3 ERCC4 WDR77 XRCC5 WRN FANCD2 RFWD3 RAD50 PRPF4 ITGA4 POLR2F BABAM2 NPLOC4 TRAPPC6A ERCC3 H4C3 YTHDC2 TRRAP CD3D UBE2S RALY COPS6 TUBGCP3 UBE2V2 NEIL1 DCLRE1B RAG1 POLD3 DUT RFXAP ACAT2 XRCC3 TCP1 TMSB15A NDC80 CKAP5 BRCA1 KIF20B H2BC11 MCM8 NCK1 RAD17 PLK1 MCM4 ZNF354A TFPT PTDSS1 CEP57 USP43 H4C8 MYB UBXN1 RAD18 SPC25 OGT NUDT21 MED20 CKS2 PAK2 DCBLD2 RCHY1 MKI67 H2AC4 DHFR H2BC17 DLGAP5 KDM4A KNTC1 MCM3 FANCC RAD1 VPS13A RUNX1 PNN ELOVL5 BRCA2 CUL4A YWHAB GTF2H2C UBE2N H4C12 STAT5A H2AZ1 MFHAS1 SLC7A1 DHX15 MSH3 COPS2 HMGXB4 CHEK2 TYMS UNG NOAZFP HMMR ACTR8 SMC1A EYA3 DDB1 TOP1 POLR2C E2F1 CD47 H2BC4 CDC25A CLINT1 SIRT6 BTAF1 LMNB1 INO80E HSF2 MAPK8 CENPE NEMP1 RHOH H4C15 H2BC9 CD3E PIAS3 TOP3A RUVBL1 COPS8 EXOSC9 H3-4 MPHOSPH9 SLC25A46 ISG15 FAN1 POLE3 MAD2L2 FOXM1 TFDP2 AURKB RNF111 PIAS4 RPA4 LEF1 LCK PPP5C FANCG CDC20 SKP2 TOP2A RFC4 TOP3B PARP3 ERCC2 LIG4 PPP1CC ELL INO80B CBX3 PCNA NHEJ1 KIF2C AGPS ZNF43 CCR9 MDC1 KIF11 H2AC14 PEX1 H2AB1 CD2AP AATF CDC7 ISY1 FZD2 NCAPD2 CDC45 SLX1B POLM H4C5 COPS5 PIKFYVE TPX2 MUS81
